Paper: PMC11188978
Gene lists read by software from the paper's tables and supplementary files (Rummagene). Names were converted to human gene symbols, whatever the organism studied; row order is not kept.

Column: ijmm-54-01-05388.nxml-Table_I-Gene
Genes (6): BRCA2 TP53 PIK3CA ESR1 AKT1 BRCA1
